Paper: PMC3815065
Source: Rummagene, which extracts columns of genes from supplementary tables. Genes are given as human symbols even where the study used another organism, and not in the table's order.

Column: 2059.nxml--Haplotype; supp_g3.113.007484_FileS1.txt--equivalent
Caption: collectively comprise 93–98% of the total in each population (Figure 3, Table 1, and **Table 2**)  Distribution of common core-region haplotypes in HapMap populationsCEUC1C2C3C4C5C6C7C8C9C10C11Other-dOther-atotal
Genes (8): C12orf57 C2 C3 C4A C5 C6 C7 C9

Column: supp_g3.113.007484_FileS3.txt--D_haplotype
Caption: Supporting Information
Genes (5): ACKR2 DIO2 DIO3 MAB21L3 UBA7
